Paper: PMC5784715
Source: Rummagene, which extracts columns of genes from supplementary tables. Genes are given as human symbols even where the study used another organism, and not in the table's order.

Column: 12865_2018_Article_240.nxml--Unnamed_0
Caption: other 3 were indirectly associated with it (Table 1). The genes KLRC1, LGALS13 and VNN**2**  Eight different genes in three groups in whole immunization period aKLRC1LGALS13LTB4DHNUAK1VNN2GALNT3LOC710050LOC716305
Genes (6): GALNT3, KLRC1, LGALS13, NUAK1, PTGR1, VNN2

Column: 12865_2018_240_MOESM1_ESM.docx-1-Gene_name
Genes (8): CD69, GALNT3, ITK, KLRC1, LGALS13, NUAK1, PTGR1, VNN2

Column: 12865_2018_240_MOESM1_ESM.docx-2-Name_from_A_to_Z
Genes (33): ADAM12, AOC3, ARVCF, BMX, BOC, CCR1, CD36, CD96, CNTN2, CNTN5, COL4A6, COL6A3, COL8A1, DSG4, EFNB2, EPHA3, F8, FAT3, FN1, FREM2, HAPLN1, HAS1, HES1, ITGBL1, MAGI1, MMRN1, MOG, PCDHB3, SIGLEC5, SPON1, THBS4, TLN2, TNFAIP6
